Paper: PMC8353259
Gene lists read by software from the paper's tables and supplementary files (Rummagene). Names were converted to human gene symbols, whatever the organism studied; row order is not kept.

Column: Table_5.XLSX-Supplementary_Table_S4-Gene
Caption: enrolled a total of 679 mRNAs based on three databases (miRTarBase, miRDB, and TargetScan) (**Supplementary Table 5**)  Targeted mRNAs base on miRTarBase, miRDB, and TargetScan databases  Click here for additional data file
Genes (674): ANP32E, ESRRG, CFAP263, OSTM1, RALGDS, KRAS, WDR44, ITK, REV3L, ERG, MMD, EIF4EBP2, PTPRM, FAM199X, MEIS1, ZFP30, PTPDC1, CREBL2, SBNO1, FLOT1, DLC1, STRN3, PPP1R15B, BICD2, THBS1, EREG, BLTP1, LIMA1, PTPRJ, KDM5A, ZNF652, HBP1, PER2, AMOTL1, RCN2, VCPIP1, DAZAP2, MAPK10, ADIPOR2, IPO5, AIFM3, GOLGA8J, GNG5, PSD3, SWSAP1, PCMTD1, MKNK2, RAB11FIP1, SERINC5, ESR1, KLHL21, CBFB, RAB8B, GPM6B, MEAK7, EGR2, FAABTP, GALNT7, MASTL, ISCU, PPP1R37, PI4K2B, LSM14A, PALS1, MYBL1, DDAH1, FOXO3, RARG, GOLGA8B, HMBOX1, FHDC1, KCMF1, SNAI2, ALCAM, SPI1, MAP3K3, PDLIM5, TLE4, RORA, ITPRID2, FMR1, ZNRF2, UBASH3B, SLC7A11, SLC11A2, PAX9, PBK, SNX4, MAP3K10, SFT2D3, PLAGL2, ITGAV, PTPRD, SLC22A23, NEK9, TRAM1, TBC1D2, TOB1, CCNE2, CNEP1R1, ARHGAP42, CHSY1, HIVEP2, EGFR, RAC1, TRIP13, ZIC3, KLHL24, PABPC4, CHST10, LYSMD3, SP1, DAP, TSHZ3, PCDHA7, CELF1, PFKP, SRSF2, FGF9, RIC8B, RSBN1, FZD6, LRRC1, TOMM20, TMCC1, LRIF1, LRRK2, GOSR1, SLAIN2, GLRX5, ADD3, SERTAD3, PDCD6, SMARCA4, SH3BGRL, PTP4A2, PRRC1, MORF4L1, MED19, NR2C2, SCD5, PDIK1L, IKBIP, MTSS1, CD151, ZSWIM6, MED17, SPRYD4, SERPINE1, GOLM1, MIXL1, PDGFD, L2HGDH, GNA13, ARK2C, ELK4, NOTCH2, SERF1B, EEIG2, SERTM1, DMXL2, COL1A1, ACSL4, DUSP6, TRIM32, POU2AF1, BACH1, INSIG1, SNX18, TNKS2, LAMC1, ZNF282, RTKN, ZBTB34, HOXB5, PLEKHA1, SLC25A25, ZNF385A, ADCY6, ARHGEF3, TMF1, RHOC, RAB22A, CTDSPL, DDX3X, CHAF1A, POGZ, ARFGEF1, MORC3, CARHSP1, ARID4B, VPS4B, SLC16A1, PLEKHM3, PCDH9, ARL6IP5, DENND6A, SLC35D1, GTF2A1, BRWD1, YIPF4, TMTC3, NRAS, DIO1, ZBTB38, TMED7, PKIA, COXFA4, FOXF2, PCDHA6, IRF1, PCDHA5, SESN2, ARID1A, FOXN2, FBXL7, PCDHA4, LHFPL2, RPS6KB1, PAK2, MYO6, CSNK1G2, MTMR9, TULP4, MITF, TMEM100, SOX4, RTN3, KREMEN1, TBC1D8, IRF2, FOXO1, RNF123, CDK19, ACSL1, TERF1, YOD1, TAOK1, GOLGA3, GLUL, MARCKS, GNAQ, CREBRF, RAPGEF2, ITGB1, FHIT, CCNB1, PCDHAC1, AIFM2, TAPT1, LCOR, HOXA9, ITPR1, NOD2, ACVR1B, RPAP2, CCND2, DHX40, LUC7L2, DENND10, CIC, ETS1, TMEM41A, UBE2J1, HNRNPD, CUL3, USP28, CNIH1, PCDHAC2, CAMKK1, PKN2, DYRK1A, SLC25A36, KIF5B, PLEKHA8, ZNF347, TPPP, PPP2CB, TGFBR2, KLF3, TMEM9B, CPEB3, TDRP, PDPN, IGF1R, PTBP3, RLF, REST, FAM135A, PTAR1, SESN3, TGFBR1, CCDC121, IGFBP5, DNAJB9, SUCO, HNRNPA3, CADM2, COX20, LEFTY2, CHL1, RREB1, ZMAT3, PLXDC1, PAXBP1, PIK3R1, RGL1, PDIA6, CD36, MYLIP, STX7, YAP1, ZDHHC2, PCDHA1, SDCBP, TEF, MYO5A, ANKFY1, RB1, ELAVL4, BAK1, KLF11, TIMP3, SMAD5, TXNIP, GFPT2, ZNF460, IRAK4, RECK, AMOT, PCDHA3, ZNF431, PHC2, MAP3K7, CSF1R, TUB, PLA2G12A, VEZF1, VPS36, CMTM4, CYP1B1, ZWINT, BTG1, LIMS1, CTCF, HNRNPF, KLRD1, FGFRL1, SLX4, CDC73, ZKSCAN8, PANK3, WBP1L, SEMA4D, BAP1, FAM217B, TAB2, DUSP5, BNIP3, GK5, CBL, ZNF98, ZNF275, SIN3A, SLC25A32, NR3C1, MUC4, ENPP4, CEBPB, MAPK7, NEDD9, MEST, LEFTY1, TFAP4, CFL2, FOS, ITGB8, RPUSD2, AMOTL2, PRELID2, PAIP2, CTNND1, IVNS1ABP, NPTX1, PDCD4, CITED2, LCORL, ANKRD28, GID4, GPD1L, TIMM17A, VAMP4, SIN3B, GPBP1L1, SYPL1, KIF21A, ASH1L, KLK10, ANAPC10, UBQLN1, TCF7, PRKAA2, JARID2, FSCN1, ABRAXAS2, DNAJB1, CPT1A, RAB5C, KIF2A, NUP43, AIMP1, PAFAH1B2, RNF4, TADA2B, MED1, KPNA2, CLIP4, TRIM36, STK38L, CAB39, LRP1, CYLD, BTG2, PCDHA11, SMAD3, MCOLN2, IDH2, FOXJ2, UBXN2B, HABP4, SUZ12, TAF5L, B4GALT6, PKP4, DDC, MBD6, KAT7, ARL2BP, QSOX1, UBR7, PCDHA12, TWF1, TSKU, PAPPA, PTGIS, NAMPT, EDEM1, PPP3CA, FNIP1, PTBP1, DICER1, MYO10, FAR1, SMU1, IRS1, COL5A2, ERGIC2, PALD1, ETNK1, IRF2BP2, ZNF236, WNK1, RAB1A, WEE1, GOLGA8A, KLF5, PDGFRA, SECISBP2L, SERF1A, TCEAL7, TRPS1, MACC1, SCAMP4, CREBZF, CCDC71L, NKX3-1, SH3GLB1, EXOC5, KIAA1549, GNB5, INO80D, TYRP1, RAD23B, OGT, PHACTR2, MBD2, UBE2Z, GNAS, KIF16B, MFF, TMED10, STRADB, PARP8, GEMIN2, LATS2, SOX11, KLHL23, ADAM9, MDGA1, WASL, PAK1, ANGPT2, FBXW7, RAPH1, NFAT5, TSC22D2, WWC1, RAB11FIP2, NUFIP2, FAM91A1, FYCO1, ADAM17, SRGAP1, LRP6, SQLE, RAB10, ABRACL, SHLD2, CDKN1B, LRRC59, UNK, ZFYVE26, TSPAN12, UBXN4, SH3D19, PHLPP2, KLHL15, GPC3, FMNL2, RFX7, KIF5C, USP53, TSPAN13, VMA21, PCDHA13, MYO1B, ATAD2, ZNF260, RRN3, EPHA7, XPNPEP3, PPP6C, KLHDC10, EVI5, ARFGAP2, CCSAP, S1PR1, RABGAP1, AHI1, C3orf18, ZNF532, BCL2L11, CNNM4, HILPDA, MIDN, ARF6, PCDHA2, ZBTB44, GXYLT1, MBD4, GAN, SLC12A5, MYB, RALGAPB, DPY19L1, HECTD2, HIVEP1, TMEM170B, KIT, ALDH5A1, BCL11B, GRB2, ZFYVE9, ARL5B, EPHA2, ZEB1, ZFC3H1, CCSER2, NFIB, PRKD3, FEM1C, ARNT, MYRF, FLI1, MED13, SMAD2, LRRC58, ADSS2, KBTBD2, PRKCE, GRHL1, MAP1B, RBM27, CAPN1, ARID2, ULK1, C11orf24, BAZ2B, BDNF, MAP2K4, NARS1, SIK1, NOVA1, VEGFA, TPM3, ELAVL2, CLINT1, FBXO28, IL17RB, ACTB, RALA, CTNNBIP1, TNFAIP1, ARIH1, CCNT2, MDM2, GABARAPL1, ZNF492, FZD7, FNDC3B, MAP3K2, ELK1, ENO4, PARP16, ABHD17C, ERMP1, AP1G1, VIM, TP53INP1, DYRK2, AKAP12, ULBP2, SHISA6, DPP8, MSN, CLOCK, TMPO, MOAP1, HIP1, SAMD8, GALNT3, SAR1B, TENT4A, ZDHHC5, MICA, DUSP2, TIRAP, MAT2A, STK17B, COMMD2, ZEB2, USP45, DDX5, CCND1, PRR14L, LPCAT1, DDX50, EZR, TRPC3, H2AZ1, PRDM1, MINK1, BRD3, CHORDC1, HDAC7, GREM2, ARHGAP21, BTBD1, ARID1B, PRDM2, FASLG, ZFYVE21, INTS6, NCOA3

Column: Table_2.XLSX-Sheet1-TCGA_Dataset
Caption: (ACSF2 and FDFT1) that were overlapped in TCGA and GSE84976 datasets (Figure 1A and **Supplementary Table 2**)  Cox analysis of ferroptosis-related genes in TCGA and GSE84976  Click here for additional data file
Genes (25): ACACA, ACSF2, LPCAT3, ZEB1, STEAP3, GPX4, FDFT1, ABCC1, GSS, CHAC1, CD44, ALOX5, AIFM2, SQLE, PHKG2, HMOX1, SLC1A5, ATP5MC3, CRYAB, EMC2, NQO1, ALOX12, PTGS2, FTH1, NOX1

Column: Table_2.XLSX-Sheet1-GSE84976
Genes (12): NQO1, AIFM2, GPX4, SQLE, CHAC1, SLC1A5, LPCAT3, ABCC1, ACSF2, FANCD2, FDFT1, GSS

Column: Table_1.XLS-Supplementary_Table1-Ferrotosis-related_genes
Caption: We first selected 60 ferroptosis-related genes (**Supplementary Table 1**)  Sixty ferroptosis-related genes list  Click here for additional data file
Genes (60): ATP5MC3, PHKG2, NFS1, FTH1, SAT1, GSS, ALOX12, ACSL4, NQO1, CARS1, LPCAT3, HMGCR, GCLC, ABCC1, ACSL3, PEBP1, GOT1, HSBP1, PTGS2, CRYAB, PGD, CHAC1, NOX1, SLC7A11, CISD1, AIFM2, CS, CBS, TP53, MT1G, SLC1A5, AKR1C2, ACO1, NFE2L2, GCLM, STEAP3, ALOX5, ALOX15, HSPB1, ACACA, G6PD, DPP4, EMC2, AKR1C3, FANCD2, NCOA4, AKR1C1, CD44, ZEB1, KEAP1, RPL8, FDFT1, TFRC, GLS2, ACSF2, FADS2, HMOX1, IREB2, GPX4, SQLE
